Source: Rummagene, which extracts columns of genes from supplementary tables. Genes are given as human symbols even where the study used another organism, and not in the table's order.

Genes (10): GSTP1, SHMT1, ABCB1, VDR, MTHFR, TYMS, SLC19A1, NQO1, MBL2, TPMT
Column: ehp0115-000158.nxml--Unnamed_0

Paper: PMC1817665
